Paper: PMC11474346
Source: Rummagene, which extracts columns of genes from supplementary tables. Genes are given as human symbols even where the study used another organism, and not in the table's order.

Column: JHA2-5-1089-s001.docx-0-75_Genes_on_Archer_VariantPlex_myeloid_NGS_panel
Genes (15): CDC25C CALR ANKRD26 BTK BCORL1 BCOR CBLC CBLB ABL1 CDKN2A ATRX BRAF ASXL1 CBL CCND2

Column: JHA2-5-1089-s001.docx-0-75_Genes_on_Archer_VariantPlex_myeloid_NGS_panel_1
Genes (15): ETV6 EZH2 GATA2 DCK DHX15 FBXW7 DNMT3A FLT3 CXCR4 GATA1 DDX41 ETNK1 CSF3R CUX1 CEBPA

Column: JHA2-5-1089-s001.docx-0-75_Genes_on_Archer_VariantPlex_myeloid_NGS_panel_2
Genes (15): MPL KIT IDH2 IDH1 KRAS KMT2A MYC MAP2K1 KDM6A JAK3 JAK2 IKZF1 GNAS LUC7L2 HRAS

Column: JHA2-5-1089-s001.docx-0-75_Genes_on_Archer_VariantPlex_myeloid_NGS_panel_3
Genes (15): RAD21 PPM1D SETBP1 PHF6 NOTCH1 PTPN11 RUNX1 RPS14 PDGFRA NPM1 RBBP6 NF1 NRAS MYD88 PTEN

Column: JHA2-5-1089-s001.docx-0-75_Genes_on_Archer_VariantPlex_myeloid_NGS_panel_4
Genes (15): SMC3 XPO1 SLC29A1 SMC1A TET2 U2AF2 U2AF1 STAT3 SF3B1 TP53 SRSF2 SH2B3 WT1 ZRSR2 STAG2
